Paper: PMC12582296
Gene lists read by software from the paper's tables and supplementary files (Rummagene). Names were converted to human gene symbols, whatever the organism studied; row order is not kept.

Column: pnas.2514956122.sd03.xlsx-Dataset_S3A-Unnamed_0
Genes (140): ACTR2, ACTR3, ADAM10, AMPH, AP1B1, AP1M1, AP1M2, AP2A1, AP2A2, AP2B1, AP2M1, AP3D1, AP4E1, ARF1, ARF6, ARFIP2, ARPC1B, ARPC2, ARPC3, ARPC4, ARPC5, ARRB1, ARRB2, ASAP2, ATG12, ATM, ATP6V0A1, BECN1, BIN1, CAMK1, CAV1, CAV2, CAV3, CBL, CBLB, CBLC, CDC42, CFL1, CIB1, CIB2, CIB3, CLINT1, CLTA, CLTB, CLTC, CLTCL1, COPA, CYTH3, DAB2, DIAPH1, DNM1, DNM2, DNM3, EEA1, EFS, EPN1, EPN2, EPN3, EPS15, EPS15L1, ERC1, EZR, FYN, GIT1, GORASP1, GRB2, HGS, HIP1, HIP1R, IP6K3, ITSN1, ITSN2, LIMK1, MAP1LC3A, MAP4K2, MAPK8IP1, MAPK8IP2, MAPK8IP3, NEDD4, NEDD4L, NSF, PACSIN1, PACSIN3, PAK1, PDCD6IP, PI4KA, PICALM, PIK3C2G, PIK3CG, PIP5K1A, RAB11A, RAB11B, RAB11FIP5, RAB1A, RAB29, RAB2A, RAB3A, RAB3B, RAB3C, RAB3D, RAB4A, RAB4B, RAB5A, RAB5B, RAB5C, RAB6A, RAB6B, RAB7B, RAB8A, RAB8B, RAC1, RHOA, ROCK1, ROCK2, SAR1A, SEC13, SH3GLB1, SH3GLB2, SNAP91, SNX1, SNX2, STAU1, SYNJ1, SYNJ2, SYT1, SYT2, TNIK, TSG101, VAMP1, VAMP2, VAPA, VAPB, VAV2, VCP, VPS36, VPS4A, WAS, WASF1, WASF2, WASF3

Column: pnas.2514956122.sd03.xlsx-Dataset_S3B-Unnamed_0
Genes (85): ACTR2, ACTR3, ADAM10, AP1B1, AP1M1, AP2A1, AP2A2, AP2B1, AP2M1, AP3D1, AP4E1, ARF1, ARF6, ARFIP2, ARPC1B, ARPC3, ARPC4, ATM, ATP6V0A1, BECN1, CAV1, CAV2, CBL, CBLB, CDC42, CFL1, CLINT1, CLTA, CLTB, CLTC, CLTCL1, COPA, DAB2, DIAPH1, DNM2, DNM3, EEA1, EPS15, EPS15L1, ERC1, EZR, FYN, GIT1, HGS, HIP1, HIP1R, ITSN1, ITSN2, NEDD4, NEDD4L, NSF, PACSIN3, PDCD6IP, PI4KA, PICALM, PIP5K1A, RAB11B, RAB11FIP5, RAB1A, RAB29, RAB2A, RAB5A, RAB5B, RAB5C, RAB6A, RAB8A, RAC1, RHOA, ROCK1, ROCK2, SAR1A, SEC13, SH3GLB1, SNX1, SNX2, SYNJ1, SYNJ2, TSG101, VAPA, VAPB, VAV2, VCP, VPS36, VPS4A, WASF2

Column: pnas.2514956122.sd03.xlsx-Dataset_S3C-Target
Genes (9): AP2A1, AP2A2, AP2B1, AP2M1, AP2S1, CLTA, CLTB, CLTC, VCP
